Paper: PMC12466143
Gene lists read by software from the paper's tables and supplementary files (Rummagene). Names were converted to human gene symbols, whatever the organism studied; row order is not kept.

Column: main.nxml-Table_3-Genea
Genes (17): ERFE, F5, GCKR, GNL3, HFE, HGFAC, IKZF1, RYK, SLC24A1, SLC40A1, TF, TFRC, TMPRSS6, VANGL1, VEGFA, WNT4, ZNF644

Column: main.nxml-Table_3-Genea_1
Genes (21): ABCA5, ASGR2, AXIN1, B4GALT1, CGB5, EGLN3, ELL, FADS1, FNBP4, FUT6, HK1, MAFB, NAT2, OTOP3, RNF43, RP1L1, RRBP1, SERPINA1, SLC24A1, SLC25A37, ZNF500
